Paper: PMC8039651
Gene lists read by software from the paper's tables and supplementary files (Rummagene). Names were converted to human gene symbols, whatever the organism studied; row order is not kept.

Column: atm-09-06-474.nxml--RBP
Caption: yielded nine hub DERBP genes that were independent predictors in LUAD patients (Figure 6, **Table 1**)  Nine prognosis-related hub DERBPs identified by multivariate Cox regression analysisCIRBPDARS2DDX24GAPDHLARP6SNRPEWDR3ZC3H12CZC3H12D
Genes (9): CIRBP, DARS2, DDX24, GAPDH, LARP6, SNRPE, WDR3, ZC3H12C, ZC3H12D
